Paper: PMC5022112
Gene lists read by software from the paper's tables and supplementary files (Rummagene). Names were converted to human gene symbols, whatever the organism studied; row order is not kept.

Column: v1.xml-Table_1-Unnamed_0
Genes (11): STAT1, STAT5A, TYK2, PTPN11, STAT3, SKAP2, PTPRA, PTPN18, JAK2, LYN, PTPN6
